Gene lists read by software from the paper's tables and supplementary files (Rummagene). Names were converted to human gene symbols, whatever the organism studied; row order is not kept.

Genes (25): C3, BAX, RIGI, CD86, CASP1, DEFA4, CXCL11, CD36, CXCR4, CRP, CD4, CD80, CCL7, CXCL10, BCL10, CCL2, CXCL13, BCL2, CD8A, CD24, CD40LG, CXCL9, CD70, FADD, CXCL2
Column: ofy277_suppl_supplemental_table_1.docx-1-BAK1
Caption: panel of 89 transcripts using the TruSeq Targeted RNA Expression method, as previously described (**Supplementary Table 1**)  Click here for additional data file

Genes (22): IFNA2, IFIT3, GTPBP1, GNLY, IFNA1, IL17A, GZMB, IFI6, IL12A, GZMK, IFNG, HLA-A, GZMA, ICAM1, IL13, IFNAR1, IFITM1, IL12B, FBXO9, IL10, FOXP3, IL15
Column: ofy277_suppl_supplemental_table_1.docx-1-FASLG
Caption: panel of 89 transcripts using the TruSeq Targeted RNA Expression method, as previously described (**Supplementary Table 1**)  Click here for additional data file

Genes (25): IL23R, IL1B, IL21, IL6, PRKRA, IFNL2, IL21R, MS4A1, TGFB1, IL27, IFNL3, IL2, TLR3, TNF, VEGFA, IL22, IL4, TGFB2, PRF1, MX1, IL22RA2, CXCL8, TNFSF10, IL24, IRF7
Column: ofy277_suppl_supplemental_table_1.docx-1-IL1A
Caption: panel of 89 transcripts using the TruSeq Targeted RNA Expression method, as previously described (**Supplementary Table 1**)  Click here for additional data file

Genes (10): CXCL10, BCL2, CASP1, TNFSF10, VEGFA, CXCL8, IRF7, IFI6, IFIT3, CXCR4
Column: ofy277.nxml--Unnamed_1
Caption: decreased interferon (IFN)-γ and tumor necrosis factor (TNF)–α for 3 of the strains tested (**Table 5**)  Serum Cytokines Associated With Seroprotection to LAIVYes (n = 15)IFNGTNF-ACCL11G-CSFIL-4IL-9IL1-7AIL-13

Genes (16): BCL2, CD36, GNLY, GZMB, VEGFA, TNFSF10, MX1, TNF, IFI6, CXCL2, RIGI, CCL2, IL6, CXCL8, CXCR4, ICAM1
Column: ofy277.nxml--Unnamed_2

Genes (18): IFI6, CASP1, CD86, IFIT3, CD8A, BAK1, IRF7, TLR3, RIGI, GTPBP1, CD36, IL12A, GZMA, PRF1, MX1, GZMB, GNLY, IL1A
Column: ofy277.nxml--Unnamed_3

Genes (5): IL9, CCL4, IL4, VEGFA, IL13
Column: ofy277.nxml--Unnamed_5

Genes (5): IL4, CCL11, IL9, IL13, IFNG
Column: ofy277.nxml--Unnamed_6

Genes (14): CASP1, CCL2, CXCL8, CXCR4, TNFSF10, MX1, IFI6, IFIT3, CCL7, BCL2, CXCL2, VEGFA, IL6, CD24
Column: ofy277.nxml--Unnamed_7

Genes (12): CXCL2, CCL2, DEFA4, CD8A, IL6, TNFSF10, IL1B, CXCL8, CD36, IFIT3, CXCR4, ICAM1
Column: ofy277.nxml--Inactivated_Influenza_Vaccine

Genes (5): IFNG, IL17A, IL4, CCL11, IL9
Column: ofy277.nxml--Unnamed_4

Genes (9): IFI6, BCL2, IRF7, CXCL10, MX1, VEGFA, RIGI, IL6, CASP1
Column: ofy277_suppl_supplemental_table_3.docx-0-Supplemental_Table_3_Differentially_Expressed_Genes_Associated_with_IIV_or_LAIV
Caption: Influenza vaccination resulted in significantly altered gene expression depending upon vaccine type (**Supplementary Table 3**)  Click here for additional data file

Genes (5): CCL2, CD24, DEFA4, ICAM1, IL1B
Column: ofy277_suppl_supplemental_table_3.docx-0-Supplemental_Table_3_Differentially_Expressed_Genes_Associated_with_IIV_or_LAIV_1
Caption: Influenza vaccination resulted in significantly altered gene expression depending upon vaccine type (**Supplementary Table 3**)  Click here for additional data file

Genes (7): CXCL8, IFIT3, CXCL2, CD8A, CD36, CXCR4, TNFSF10
Column: ofy277_suppl_supplemental_table_3.docx-0-Supplemental_Table_3_Differentially_Expressed_Genes_Associated_with_IIV_or_LAIV_2
Caption: Influenza vaccination resulted in significantly altered gene expression depending upon vaccine type (**Supplementary Table 3**)  Click here for additional data file

Paper: PMC6262113
